Source: Rummagene, which extracts columns of genes from supplementary tables. Genes are given as human symbols even where the study used another organism, and not in the table's order.

Genes (11): ATP5PF, F10, F11, F12, F2, F3, F5, F7, F8, F9, GNAS
Column: TSWJ2014-752096.nxml--Function
Caption: on each test function, the performances (fitness value) of each algorithm are reported in **Table 2**  Comparison of performances for GSA, FA, and EOFAGSAOptimized fitness valueBestF1F2F3F4F5F6F7F8F9F10F11F12F13F14F15

Paper: PMC4090570
